Gene lists read by software from the paper's tables and supplementary files (Rummagene). Names were converted to human gene symbols, whatever the organism studied; row order is not kept.

Genes (14): ADRB1, ATAD3B, BHLHE40, BLOC1S1, BTRC, EIF2B4, FUNDC2, FZD5, HILPDA, NFKBIA, NOL9, P2RY1, POLR1D, UFC1
Column: v1.xml-Table_2-Ensemble_ID; v1.xml-Table_2-Gene_ID

Paper: PMC7688493
